Source: Rummagene, which extracts columns of genes from supplementary tables. Genes are given as human symbols even where the study used another organism, and not in the table's order.

Genes (10): NR2E1, HNF4A, KIF14, OCLN, PLS3, RNF145, NPAS3, NUMA1, ZNF41, CHDH
Column: v1.xml-Table_2-Symbol

Paper: PMC4742363
